Paper: PMC4887825
Source: Rummagene, which extracts columns of genes from supplementary tables. Genes are given as human symbols even where the study used another organism, and not in the table's order.

Column: etm-11-06-2193.nxml--Gene_1
Caption: zinc finger protein 264 (ZNF264), electron-transfer-flavoprotein beta polypeptide (ETFB) and Janus kinase 2 (JAK2) (**Table I**)  Top ten differentially co-expressed gene pairsIARS2GHITMTSPYL1EIF6NNTETFBC19orf60PNMA1SEC31BDUSP11ADCY7C12orf44IKBCAS2TRAM1C21orf45PRRC1
Genes (16): ATG101, CHD3, ETFB, GHITM, MED4, MFF, MYL6, OAT, PLCG1, RAB4A, SEC31B, SH3BGRL, TANK, UBE2K, ZMIZ1, ZNF264

Column: etm-11-06-2193.nxml--Gene_2
Genes (17): ADCY7, ATG101, BCAS2, DUSP11, EIF6, ETFB, GHITM, IARS2, IK, MIS18A, NNT, PNMA1, PRRC1, REX1BD, SEC31B, TRAM1, TSPYL1
